Paper: PMC13690558
Source: Rummagene, which extracts columns of genes from supplementary tables. Genes are given as human symbols even where the study used another organism, and not in the table's order.

Column: Table2.xlsx-Sheet1-Supplementary_table_2_The_different_expression_genes_obtained_from_GSE28735
Genes (430): REG1A, APOL1, RTKN2, EFNB2, TSPAN7, MET, TFF2, MUC17, EPHA4, KRT17, TMEM45B, HOMER2, CEL, CXCL12, PNLIPRP2, CDH3, SST, REG3G, BMAL2, CP, CEACAM6, GRB14, CEMIP, UNC79, AMY2B, GUCA1C, ACTA2, TMC5, UGT1A1, PDIA2, P4HA1, ADAM12, TFPI2, COL5A2, CTRL, CENPF, TOP2A, BCAS1, OSBPL3, UGT2B17, PAIP2B, AEBP1, G6PC2, AK4, MUC1, AQP12B, ERO1B, ALDH1A1, ECT2, NT5E, LEF1, ANXA8L1, ANO1, UGT1A5, TCN1, CTNND2, DLGAP5, CLU, BAIAP2L1, UGT1A10, PRSS2, CTRB1, KYNU, ALKAL2, ANKRD22, CELA3B, SCNN1A, SLC16A3, UGT1A8, ITGB4, DCBLD2, PKHD1, KRT6B, CELA2B, C5, CTRB2, CAPG, SLC7A2, C2CD4B, NTM, AQP12A, CEACAM5, CELA2A, GC, MUCL3, GSTA1, SULF2, TRIM29, UGT2B11, LAMP5, CCDC141, ACADL, PCDH7, ANLN, SULT1C2, PLA2G1B, ABAT, F11, SLC39A5, GABRP, RUNX2, PLS1, RGN, SLC16A12, KRT19, ANPEP, SLC17A4, ASAP2, COL6A3, SLC4A4, LAMB3, SEMA3C, VPS36, SLC16A10, IL22RA1, GSTA2, CD109, ESRRG, CCL18, CD36, OLR1, IAPP, COL3A1, ANXA8, STYK1, TFF1, GPHA2, SDR16C5, UGT2B10, FOSB, DDX60, PDZK1, ALB, S100A14, GPX8, PLAU, ADAMTS6, EDNRA, CHRDL1, HPGD, AMY1C, ERP27, EGLN3, SULT1B1, OAS1, NR5A2, COL1A1, FBN1, ESM1, ANGPTL1, KIF23, UGT1A3, ACSL5, NIBAN1, MMP12, DSG2, PAK3, PCSK1, C6, TGM2, INPP4B, IFI27, IL1RAP, MIA, PAH, ANGPT2, TSPAN1, PRSS1, COL8A1, BACE1, GRPR, DPP10, EFNA5, PXDN, ELAPOR1, MST1R, SLPI, MCOLN3, CEACAM1, CLDN18, LTBP1, FLRT2, GREM1, IL1R2, SRPX2, OR8D4, IFI44L, LIPH, SLC1A2, AMY1A, CDH11, PRKAR2B, TTR, MATN3, NRP2, LIFR, ITGA2, CELA3A, CDCP1, MFAP5, TRIM31, ADGRV1, MXRA5, SULF1, COL1A2, SLC44A4, S100P, IGF2BP3, ADGRF1, FN1, ITGB6, COL10A1, UGT1A6, ABCA8, CTHRC1, AMY1B, AHNAK2, PM20D1, KLK1, LYVE1, VCAN, ANXA3, XDH, ITGA11, LMO3, HEPH, PLPP4, CHGA, SEMA6A, MKI67, GNMT, ATP2C2, GP2, CORIN, LMO7, SERPINB3, ANXA10, CCL20, SLC9A2, DKK1, TTN, FNDC1, EPYC, EGF, FABP4, PNLIP, ITGA3, AMY2A, SLC43A1, SLC30A8, LCN2, MBOAT2, SCEL, MLPH, MALL, KRT6C, PGM2L1, FCGR3B, ANKRD62, SLC26A9, ADHFE1, ST6GALNAC1, NOX4, GATM, FERMT1, OAS2, KRT6A, IL2RG, ONECUT1, FAP, FCGR3A, GJB2, MYOF, VSIG1, REG1B, SHISAL2B, SLC3A1, SERPINB5, TMPRSS4, ADAM28, AREG, TPX2, EPHX2, CLPS, SLC2A1, PNLIPRP1, PPY, DPT, LONRF2, FOXQ1, KCNN4, CPA1, IGFL2, S100A16, SGIP1, NPR3, NRCAM, TMC7, SERPINI2, BGN, CHST9, CXCL5, THBS2, CHRM3, EPB41L4B, SLC22A3, TSPAN8, MELK, AOX1, REG3A, NRG4, LOXL2, ADAM9, MMP1, CTSK, ASPM, COL12A1, LRRN1, CUZD1, TGFBI, H3C10, FER1L6, PLAC8, SLC6A6, KIF1A, MMP9, TNFAIP6, GPRC5A, COMP, BEX1, AGR2, MTMR11, PKM, SLCO1B3, ADH1B, SYTL2, UGT2B15, NMU, ATRNL1, FGL1, TNS4, UGT2B7, HK2, CTSE, FUT3, LY75-CD302, TRHDE, PLAT, PLEK2, SERPINA5, SYCN, MUC13, MUC16, DSG3, MMP11, C7, FAM3B, CST1, RBPJL, LAMC2, PRSS3, CYP2C18, LY75, SPINK1, GALNT5, CFTR, CTRC, GCG, MMP7, ENO2, GCNT3, UGT1A4, FGD6, SCG3, FXYD3, AOPEP, PADI1, GPX2, SV2B, LAMA3, BNIP3, KRT5, ANTXR1, CPA2, TRIM16, DCDC2, UGT1A9, KCNJ16, SCGN, EDIL3, MACC1, H3C11, MT1G, UGT1A7, POSTN, ABHD17C, MMP14, DPYSL3, DGKH, OR4D5, COL17A1, PLA2R1, AQP8, ETV1, CST2, PTPRR, RHBDL2, ERO1A, KRT7, ADAMTS12, PDK4, DHRS9, OCIAD2, COL11A1, RAI14, F8, INHBA, SLC6A14, KLKB1, NQO1, TMED6, CPB1, HOXB5, NUCB2, FBXO32, SEMA7A, IGFBP5, PROX1, MICAL2, BTG2
